Paper: PMC7669878
Source: Rummagene, which extracts columns of genes from supplementary tables. Genes are given as human symbols even where the study used another organism, and not in the table's order.

Column: 41598_2020_76467_MOESM1_ESM.docx-1-ID_No
Caption: < 0.0001. F. nucleatum was markedly enriched in CTs compared to ATs (Supplementary Fig. **S1**)  Supplementary Information
Genes (12): C6, C4A, C3, C9, TBL1XR1, PLAC8, SUPT20H, C5, BBS9, C2, C12orf57, C7
